Gene lists read by software from the paper's tables and supplementary files (Rummagene). Names were converted to human gene symbols, whatever the organism studied; row order is not kept.

Genes (190): ABCA7 ABCD1 ACAT1 ACTN4 ADCK1 AKT1 ANKRD54 AP1B1 AP2M1 ARFGAP1 ASL ATAD3A ATG101 ATP5F1A ATP6AP2 BRF1 BSG BTG2 BUD23 C12orf57 C9orf78 CALML4 CARS1 CCDC126 CCDC93 CCNT1 CLPTM1 CNOT12 CNOT3 COMMD6 COPG1 CPNE1 CRYZ CUL5 CUX1 CYBC1 DDX41 DIS3L2 DLGAP4 DTWD1 DTX2 EDC3 EEF1G EFTUD2 EIF1B EIF3F EIF4E3 EIF4G1 EPHX1 ESD FAM133B FBXW8 FKBP10 G6PD GAS2L1 GID8 GLRB GMEB1 GNPDA2 GPRIN1 GRIPAP1 GSK3B H2BC11 HAUS1 HBP1 HGS HMGN4 HNMT IDH2 IFT27 IMMP2L IMP3 JAK1 KCTD2 KDM6B KLHL9 KPTN KRT8 LRRC3 LRRC75B MACO1 MAP1S MFSD12 MITD1 MORC2 MPP3 MRGBP MTMR14 MTOR NARF NOL9 NR2C2 NSA2 NSMCE4A OGDH OGFR OTUB1 PBX1 PCDHGA10 PCYT2 PDGFB PIGH PIK3C2B PLXNA3 PMPCB PPHLN1 PPP1R12B PPP2R3B PPP6R1 PSTK RAB11FIP2 RAB9B RAF1 RALY RANBP6 RBM39 RBM42 RC3H2 RHBDD3 RIOK3 RIPK1 RIPK4 RLN1 RNF24 RPL10A RPL10L RPL12 RPL13A RPL17 RPL21 RPL22 RPL26 RPL34 RPLP0 RPS12 RPS17 RPS2 RPS27 RPS27A RPS4X RPS5 RPS9 RRBP1 RTN2 SELENOP SGSH SLC25A1 SLC35A4 SLC35H1 SLC6A8 SLX4 SMAD4 SMIM30 SOCS5 SPTBN2 SRC SYVN1 TAOK2 TARBP2 TBCD TEX30 TGFBRAP1 THOP1 THYN1 TIMM21 TMC6 TMEM132A TMEM243 TMEM35B TOP6BL TP53INP2 TPD52L2 TRIM26 U2AF1 UBE2O UBQLNL UNC45A UPF1 VARS1 VPS33B VPS37B WAPL XPNPEP3 YTHDF1 ZBTB17 ZFPL1 ZGPAT ZNF408 ZSWIM1 ZSWIM4
Column: 12920_2017_253_MOESM11_ESM.xls-Cell_cycle-SYMBOL; 12920_2017_253_MOESM11_ESM.xls-Translational_control-SYMBOL

Genes (112): ABCA13 ABHD5 ADGRG3 AIG1 AKTIP AMPD3 ANXA3 AP1M2 APMAP ARG1 AZU1 BMX BPI CA4 CAMP CCND3 CD177 CEACAM1 CEACAM21 CEACAM3 CEACAM6 CEACAM8 CEBPE CHI3L1 CHIT1 CLC CLEC4D CLEC5A CMTM2 COL17A1 CORO2A CPNE3 CRACDL CRISP3 CSF3R CST7 CTSG CXCL1 CYSTM1 DEFA4 DHCR7 DUSP10 DZIP1L EIF4EBP2 ELANE FBN1 FBN2 FCAR FGF13 FOLR3 GCA GGTA1 GJB6 GLT1D1 GPI GPR160 GPX3 GYG1 HP IL18RAP IL1R2 IRS2 KCNJ15 KIF21B KLF5 LCN2 LIN7A LTF M1AP MANSC1 MCU MGAM MME MMP25 MMP8 MMP9 MPO MS4A3 NKG7 OLFM4 OLR1 ORM1 ORM2 P4HB PADI4 PCOLCE2 PECR PGLYRP1 PRSS33 PRTN3 QPCT RETN RGL4 RNASE2 RNASE3 S100P SERPINB10 SLC44A2 SLC51A SLPI STBD1 SYNE1 TACSTD2 TCN1 TFF3 THBS4 TNFRSF10C TPD52L1 TUBA4A VSTM1 WLS WSB2
Column: 12920_2017_253_MOESM7_ESM.xls-Module_12-Symbol

Paper: PMC5353782
